Paper: PMC10570365
Source: Rummagene, which extracts columns of genes from supplementary tables. Genes are given as human symbols even where the study used another organism, and not in the table's order.

Column: 41598_2023_Article_44379.nxml--Antibodies
Caption: overnight at 4℃ with primary antibodies targeting STAG3, METTL3, METTL14, ALKBH5, FTO, PCNA, Ki67, Bcl-**2**  Antibodies used in the study are shownSTAG3METTL3METTL14ALKBH5FTOPCNAKi67Bcl-2Baxcaspase3IGF2BP2β-actinHRP goat anti-mouse IgGHRP goat anti-rabbit IgG
Genes (8): ALKBH5 BCL2 FTO IGF2BP2 METTL14 METTL3 PCNA STAG3
